Paper: PMC3766266 (part 99 of 105)
Gene lists read by software from the paper's tables and supplementary files (Rummagene). Names were converted to human gene symbols, whatever the organism studied; row order is not kept.

Column: 1476-4598-12-70-S6.xlsx-c2_all_v3_1_symbols_7ARACNE_FAe-Unnamed_784
Genes (55): ACBD3, ALYREF, ARL4C, BNIP1, CCDC91, CHD5, COL7A1, CYB561, E2F3, EDEM2, FGD3, GRIA1, H2AC18, HAUS3, HEYL, HSD11B2, IRAG2, JMJD6, KIF21B, KLHL20, KRTAP4-12, LIN7C, MAG, MASTL, MCAM, MFNG, MKRN2, MOB2, MSI2, MYO1C, NEK2, NTRK3, PCTP, PDS5B, PHF20, POLI, PTPN12, PTPN21, RB1, RTP4, SPOCD1, SRM, SULF2, TEKTL1, TGDS, TMEM60, TNF, TRAF6, TSEN15, TSPOAP1, TTLL9, UBA5, USP28, ZNF35, ZNF641

Column: 1476-4598-12-70-S6.xlsx-c2_all_v3_1_symbols_7ARACNE_FAe-Unnamed_785
Genes (54): ADGRG7, ARRB2, BCL2, BRCA1, C1orf122, CAPN12, CASP9, CBR3, CHN2, CKAP2, COG5, COX15, CSF2, CUX1, DCK, DGAT1, DLAT, DUSP22, FLOT2, GEMIN5, GNA14, HACD3, HERPUD2, HYAL3, ITGAE, KALRN, KLF10, KRT35, LOXL2, MAP4, NAP1L4, NUP85, OR10H3, PAXIP1, PIK3R5, POLR2B, PPP1R3C, PRPF18, PUS7, RAB2A, RCBTB1, RFTN1, RHOF, SH3BGRL2, SPC25, SPON2, TAF5L, TCHP, TUT1, USP5, UXT, ZAR1, ZNF217, ZNF875

Column: 1476-4598-12-70-S6.xlsx-c2_all_v3_1_symbols_7ARACNE_FAe-Unnamed_786
Genes (53): ADGRE3, APEH, ARL6IP6, BUB1B, CA9, CACNB2, CALM1, CAV2, CD47, CEBPG, CELA3A, CLEC2B, CNOT1, CX3CR1, DNAI2, DPY30, EGR2, F2RL3, FLVCR1, HAND2, HSPA8, ITGA11, KHSRP, KRT15, LSP1, M6PR, MAPK6, MCF2L, MT1X, MT3, NOS1AP, NR1D1, OR10H5, PAX6, PEX19, PPARA, PPM1K, PPP2R2D, PURG, RPAIN, RPL17, SERTAD2, SLC27A1, SNX7, SPATA13, STRADA, TEN1, THUMPD3, TMSB4X, TRIM4, TRRAP, TTF1, UNG

Column: 1476-4598-12-70-S6.xlsx-c2_all_v3_1_symbols_7ARACNE_FAe-Unnamed_787
Genes (53): ACTL6B, ADAM22, ARHGEF7, ARNT, BAZ1A, BMP1, BRCA2, C6orf62, CCT2, CCT4, CD19, CDC42, CIB2, CTSZ, DLC1, DNAJC14, DOK1, EMC9, EVI5L, FA2H, FAM217B, FASTK, G3BP1, GAL, GMPS, GRK3, GUSB, H2BC15, HIRA, HMCES, IGFBPL1, KAZN, KIAA1217, KIF2C, KMT2A, MAPRE1, NASP, NUDT13, PARVA, PLCD1, PTGER1, PTP4A2, RBM8A, RETREG3, ROBO3, SIKE1, SPAG1, TAAR5, TICAM1, TMEM109, TRIM16, USP13, ZMYND19

Column: 1476-4598-12-70-S6.xlsx-c2_all_v3_1_symbols_7ARACNE_FAe-Unnamed_788
Genes (51): ACYP1, ADGRE3, AEN, AHNAK, ANKS1A, APC, ARHGAP39, ARHGEF1, ATF2, BHMT, CASP8AP2, CLIP1, COX6A1, CTSK, DYNC1LI2, F2RL3, FAM171B, FBXL20, FGF22, GCM2, GRB10, GTPBP4, H2BC14, H3C3, HLA-G, IRF9, LIPT1, NDUFS8, OSER1, PACS1, PAFAH1B2, PJA2, POLB, PPP1R8, PSMA7, RFC5, RNF180, SIT1, SLC2A3, SOST, SP4, SPATA6, SPSB1, STAC, STAG2, TPT1, TRIP13, UPF2, USP19, XRCC6, ZNF236

Column: 1476-4598-12-70-S6.xlsx-c2_all_v3_1_symbols_7ARACNE_FAe-Unnamed_789
Genes (54): ANKLE1, ARF1, ARHGAP5, CASK, CDH10, CGREF1, CKB, CSF2, CSNK1G3, CTHRC1, CUL5, CYP1B1, DDX46, DEPTOR, DGKI, DPY19L4, EHD1, FOSL1, GINS1, GPATCH8, GPCPD1, GRHPR, HDAC5, IFT25, LYZ, MEOX2, NFAM1, NUF2, OXER1, PLEKHA3, PLOD2, PNMA2, RAD23A, RBM24, RNF34, SBSN, SEMA3C, SETD2, SH2B3, SLC22A15, SLC22A23, SLC36A4, SLC37A2, SRD5A1, SRPK1, SUV39H1, SVIL, TFDP1, TPCN1, UBR2, UHRF1, USP4, USP48, ZNF281

Column: 1476-4598-12-70-S6.xlsx-c2_all_v3_1_symbols_7ARACNE_FAe-Unnamed_790
Genes (54): ABHD8, AGGF1, ALYREF, ASB13, B3GNT3, CAPNS1, CD79B, CHRNE, COA7, CRACDL, CSNK2A2, CYP26B1, DEFB134, ESD, FZD6, GOLGA4, GPR160, GTF2I, INSM2, JAK1, KIF22, LPAR2, LRRC37A2, MBOAT1, MLLT3, MPI, MRPS22, NAPRT, NAXD, NUP214, OR4F5, PCBP1, PHF20L1, PIMREG, POU4F1, RAB1A, RGS14, RPL10A, RPS15A, SEC14L1, SLFN5, SSB, ST8SIA1, STK40, TAF4B, TEX26, TMEM106B, TMEM70, TRAM1, UBR5, USP19, USP24, VAV1, WNT4

Column: 1476-4598-12-70-S6.xlsx-c2_all_v3_1_symbols_7ARACNE_FAe-Unnamed_791
Genes (53): AGAP2, ARHGEF2, AURKC, BOP1, CD320, CDK6, CLEC7A, COL1A1, COX6B1, CTSC, DCAF1, DDX10, DNAJB6, DNAJC13, FUNDC2, GATA3, GINS1, GJA5, GRIN2D, HES7, HSPH1, IRX5, KCNC3, KIF26A, KREMEN2, MAFB, MEPCE, NEFH, PAPSS1, PATL1, REX1BD, RFWD3, RPS6KB2, RRBP1, RTN4RL1, SCFD2, SDSL, SERPINB9, SLBP, SLC25A40, SLC29A3, SPA17, TBL1X, TELO2, TIMM17B, TINAGL1, TXN2, ULBP2, UVRAG, VIP, WRAP73, ZNF721, ZRANB3

Column: 1476-4598-12-70-S6.xlsx-c2_all_v3_1_symbols_7ARACNE_FAe-Unnamed_792
Genes (54): ACSS2, ARHGEF3, ATP5MF, BEX3, C1orf54, CDKN1B, CENPF, CMSS1, DDHD2, DDX31, DMRTC1, DUSP19, EEF2, ENG, EYA2, FBN2, FGF7, FUS, GGT1, GJB1, GRK5, GTF3C3, HADHB, HEMK1, HLA-E, IMP3, KRR1, KRT19, LIMD1, MAGEL2, MBTD1, MSH2, NDUFAF5, NEUROD2, PPIB, PPP2R5B, PSME1, RAD1, RNF4, RPL14, RTTN, SEC62, SNCG, SPMIP6, STK3, TAAR2, TMTC4, TMX1, TNS3, TSPO, ULBP1, VIPR1, WDR76, ZNF430

Column: 1476-4598-12-70-S6.xlsx-c2_all_v3_1_symbols_7ARACNE_FAe-Unnamed_793
Genes (52): ACP7, ADCK5, ADCY7, ANKRD49, ARHGDIB, ARID2, CBX5, CNNM1, COL4A2, DAZAP2, DCTN2, DDB1, DDX10, DDX31, DSTYK, EIF4EBP2, ELAC2, F12, FBXO34, FURIN, GBE1, GPAT4, GPR55, GSPT2, HHAT, HRH1, ILDR2, IRS1, KCNAB1, KMO, LHX4, MCM3, NDC1, NEFM, NEK7, PDCD1LG2, PKP1, SEPTIN2, SGCB, SHISA4, SIRAL1, SOCS3, SPAG17, TAOK3, TBC1D5, THOP1, THRA, TMEM100, TUBB8, VIPR2, WNT11, WTIP

Column: 1476-4598-12-70-S6.xlsx-c2_all_v3_1_symbols_7ARACNE_FAe-Unnamed_794
Genes (53): AGMAT, AKAP9, ANXA1, ARFGEF2, ARHGDIA, ATP5IF1, AURKA, BCL2L11, BORA, CALM2, CAMK2G, CANT1, CBL, CDC6, CDKN2B, CFAP300, COLGALT2, CWF19L2, CYP26B1, DAGLA, EPHA2, EXOSC3, EXOSC9, FXYD1, GBE1, GLIPR1, GPR161, HDAC10, HSPA4, LHFPL6, MAT2A, MRGPRX1, MSH5, NDFIP1, NDUFC2, NEK2, PCDH17, PRAF2, PRPF31, PTCD1, RBM4B, S1PR2, SLC35G1, SRD5A3, TGIF2, THYN1, TMEM97, TNFAIP8, TPM1, TSPY3, UNG, ZIC3, ZNF165

Column: 1476-4598-12-70-S6.xlsx-c2_all_v3_1_symbols_7ARACNE_FAe-Unnamed_795
Genes (54): AIFM1, ALDOB, ARPC5, ASGR1, ATOSA, BCL2L2, CALR, CDYL, CHERP, COL4A1, CUL5, DENND1A, DEPDC1, DIPK2A, E2F4, FFAR3, GLP2R, GZMM, H2BC12, HMBS, KDM6A, KLHL35, LLPH, MAPK6, MSH4, NKX6-2, NPAS1, OAS3, OAZ2, OR2T1, PEX5, PODXL, PPP3CA, PPP4R2, PRRC2C, QPCTL, RABGAP1, RCC2, SEMA3B, SEMA6A, SH3PXD2A, SIK3, SIRT7, SLC25A21, SLC32A1, SLC4A11, SMIM20, SNAPC1, TCEA1, TMEM14C, TMEM258, VCAN, WNT1, WT1

Column: 1476-4598-12-70-S6.xlsx-c2_all_v3_1_symbols_7ARACNE_FAe-Unnamed_796
Genes (54): ADORA2A, ASPH, BUB1B, CALM3, CAPNS2, CD207, CHAC2, CHORDC1, CHRDL1, CLCNKB, CSH2, CYTH2, DAPK2, DHH, EARS2, ETNK1, FABP4, FCHO2, FZD7, GPR37L1, HNRNPC, KPNA1, LGALS14, MAPK6, MRPL15, MSRA, MYNN, NACC1, NEDD9, NSMCE1, OPN4, PAWR, PRM3, PRPF38A, PSMD6, RAB11FIP1, RBMXL1, RETREG3, RFK, RIPOR2, RPE, RUNX3, SEMA6D, SFPQ, SLC25A46, SLC28A2, SSB, STC1, SV2B, TSC1, UCK2, UPK1A, WNT2, ZNF35

Column: 1476-4598-12-70-S6.xlsx-c2_all_v3_1_symbols_7ARACNE_FAe-Unnamed_797
Genes (53): AAAS, ADRB2, AJAP1, ANKRD49, APOH, ARB2A, ARPP19, AZGP1, BID, CARNMT1, DUOXA2, EGLN1, FAM3C, FARS2, FASTKD2, FNDC3B, G3BP2, GBF1, GH2, GNG8, H4C16, H4C4, HMGN4, HSF2, IGFBP3, INSIG1, KLHDC3, KRT14, LEPROT, MPHOSPH6, MRPL3, NFU1, NUP62, PPCS, PSMA5, RAF1, SEC61A2, SLC27A2, SORBS3, ST7, TIA1, TKT, TOB1, TOR2A, TRAP1, TRIM27, TRIOBP, USP6, VAMP5, WDR5, WNT3, ZBTB32, ZBTB7A

Column: 1476-4598-12-70-S6.xlsx-c2_all_v3_1_symbols_7ARACNE_FAe-Unnamed_798
Genes (53): ADRA2A, ANXA1, ARHGDIA, ARHGEF6, ARIH1, BTAF1, CD200R1, COL18A1, CYLD, FOSL2, G3BP1, GGH, GNAS, IFIT5, IMPDH2, KIAA0319L, LARS1, LBH, LDHA, MAPK1, MYL3, NATD1, NES, NEUROD6, NIBAN1, NUP155, OTP, PDLIM2, PLXDC1, PPP1CB, PROSER3, PSMC3IP, PWP2, RDH5, RNF141, RXYLT1, SASS6, SHQ1, SHROOM1, SMG7, SWAP70, TBR1, TCF3, TCTA, TGIF2LY, TRAPPC9, TRIM41, WASL, WDR31, WIPI1, WNT5A, ZBP1, ZYG11B

Column: 1476-4598-12-70-S6.xlsx-c2_all_v3_1_symbols_7ARACNE_FAe-Unnamed_799
Genes (53): ADGRG6, ADNP, AGO2, AMPD1, ANKRD10, APOB, BIRC5, BPNT2, C19orf47, CALR, CCDC181, CD302, CEP120, CPSF4L, DCTPP1, DECR1, DHRS3, DUSP6, EFEMP1, EMILIN1, FAM3A, GALNT18, GNAS, GOLM2, GRM8, HMGA1, IHH, IPO8, KCTD12, MRPS34, MSC, MTMR6, MYF6, PAM, POLR3A, PRR5, RAB22A, RBM6, RETREG1, RNF2, RNF6, ROCK2, RSPH14, SFTPC, SLC7A5, SPATA25, TIMM21, UBALD2, UBP1, WNT6, YIPF2, ZFP36L1, ZNF568

Column: 1476-4598-12-70-S6.xlsx-c2_all_v3_1_symbols_7ARACNE_FAe-Unnamed_800
Genes (54): A2ML1, ACSM5, ADCY6, ARMC1, ATG3, AZIN1, BDNF, BLVRA, BROX, BTG3, C2, CALCOCO1, CATSPERG, CBR4, CCDC18, CDC42EP4, CFAP206, CIP2A, CSF1, CSGALNACT2, DOCK8, DYRK2, EIF3H, EIF4A3, FARS2, FCGRT, GABBR2, GALNT11, GAN, GDF7, GINS1, GXYLT1, H3C4, HMBS, IFFO2, JMJD1C, LCOR, LDHB, LZIC, MYH7, NMI, POLD2, POLR3GL, PPP1CB, RAD51, RTL8C, SCUBE1, SH3YL1, SLC11A2, SMOC2, TRAP1, TSSK6, WNT7A, YAF2

Column: 1476-4598-12-70-S6.xlsx-c2_all_v3_1_symbols_7ARACNE_FAe-Unnamed_801
Genes (51): AGO1, ARHGDIG, ARSJ, B3GAT1, BCL11A, CAMK2A, CCDC85B, CCNK, CD8A, CDC42, CEBPG, EIF4E, F13A1, IFIT3, IGSF21, IL1RAP, IVD, KIF2C, LGALS7, LGALS9, LRRC58, MAGOHB, MAP3K2, MPHOSPH8, MR1, MYDGF, NDRG1, NTHL1, PMS2, PPIB, PTAFR, PTPRK, RAB5A, RGS6, RND1, RPS24, RPS3A, SLFNL1, SNRPA, SNX27, SPINK14, SRSF4, ST6GALNAC2, TACR3, TAF4B, TES, TIMM8A, TMEM135, UBE2V1, WDR93, WNT7B

Column: 1476-4598-12-70-S6.xlsx-c2_all_v3_1_symbols_7ARACNE_FAe-Unnamed_802
Genes (53): ADAMTS2, ADAMTS3, APEX2, BIRC5, CERKL, CIP2A, CNOT1, CYFIP2, DDR2, DGKZ, EBPL, EEIG1, ENTREP3, EPHA10, ESS2, FECH, FGD3, GAB2, GNA14, IRF4, JMJD6, MAPT, MBD4, MICOS13, MIEF1, MNX1, MTSS1, NCOA3, NOXO1, NT5DC2, OSBP2, PDLIM5, PLEKHG2, PPP1CC, PSMD7, RIMOC1, RNF11, RPL32, RPS6KA5, SECTM1, SLC71A2, SNX15, SNX21, SPMIP3, SPRED2, TMEM87A, TRIM11, UBAC2, UBXN4, VSTM2L, WNT8B, ZNF33B, ZNRF3

Column: 1476-4598-12-70-S6.xlsx-c2_all_v3_1_symbols_7ARACNE_FAe-Unnamed_803
Genes (52): ACP7, ANKH, ARHGEF11, ARMC2, BAMBI, C8orf76, CALCOCO1, CALM1, CAMK2B, CDC5L, CENPU, CMTM6, COBLL1, CTTN, CXXC5, DPPA4, FABP1, FOXD4, GLT8D2, GNA13, HMGB2, ID3, KDM2A, LGALS13, LHFPL4, MALT1, MCCC2, MDM4, MESP1, MMP25, MORN2, MTHFD2, NAGPA, NECAB3, PDIA3, PI3, PRR13, RABEPK, RAD51C, RPL15, SCN7A, SLAIN2, SLC35F3, SMC2, SNORC, TAT, TBC1D2, TNFRSF10D, TRPA1, UBLCP1, WNT10B, ZNF207

Column: 1476-4598-12-70-S6.xlsx-c2_all_v3_1_symbols_7ARACNE_FAe-Unnamed_804
Genes (53): AFF4, ALDH3B1, ANKRD13D, ARHGEF17, ATAT1, ATG2B, ATG3, BASP1, CD68, CHAF1B, CLEC12B, CNTRL, COL4A2, CTDSP1, CYP2A13, FAM216A, FZD1, GAD1, GCNT1, GPX4, HDAC6, ISCA1, KLK12, MAST4, MGAT2, MGME1, MMP28, NDUFAF3, NUP50, OSER1, PHF13, PSMD11, PTPN11, PTPRF, RAB31, RNMT, SLC5A6, SLC7A11, SLC7A5, STMN2, STXBP1, SUPT7L, TBL1X, TK1, TMEFF2, TMEM176A, TPRG1L, TRIM44, UBE2V2, UNC93B1, WASF1, WBP1L, WNT11

Column: 1476-4598-12-70-S6.xlsx-c2_all_v3_1_symbols_7ARACNE_FAe-Unnamed_805
Genes (51): ABHD13, AKAP13, ANKRD13C, BBS4, BPGM, CEACAM6, COL15A1, CSRNP1, DEFB126, E2F3, ESYT2, FANCL, FBXO8, GATAD1, GTSF1, HNRNPA0, HOXD4, HSPA4L, HTRA1, IQGAP3, MAGI1, MON2, NECTIN1, NINL, NOC3L, P2RY14, PFKFB3, PLCE1, PPA1, PPP1R9A, PPP5C, PTPRT, RBMS1, RMI1, RNF183, RPN2, S100A13, S100A7A, SH3D19, SIDT1, SLC25A40, SLC35F3, SLITRK6, SMIM14, STING1, TMEM117, TSPAN15, UNG, USP36, WNT2B, YWHAG

Column: 1476-4598-12-70-S6.xlsx-c2_all_v3_1_symbols_7ARACNE_FAe-Unnamed_806
Genes (51): BCAM, CAMK2D, CCSER2, CDC42, CDCA7, CEACAM3, CNTNAP1, COQ8A, CST6, CTSG, DNAJC13, EIF2A, ERLIN1, F13B, FAM193A, FBXW9, GDF15, GPR150, HDIP1, HERC4, IQCH, MPZL1, NAGA, NDC80, NT5DC2, NUDT5, NUDT8, PEX5L, POU4F3, PPHLN1, PRR13, QTRT1, RFTN1, RGS9BP, RHOC, RPS6KA3, SEMG1, SF3A1, SLC1A1, SLK, SPCS3, SPEF2, SRPK1, STIL, TCEAL8, TGFBR2, TTC5, UBP1, WNT9A, XCL1, ZNFX1

Column: 1476-4598-12-70-S6.xlsx-c2_all_v3_1_symbols_7ARACNE_FAe-Unnamed_807
Genes (49): ACADS, AK1, B2M, BCL2L10, CD79A, CHST14, CLDN18, CXXC1, DNMT1, ENDOG, EPHB4, ERP27, FOXQ1, FUT9, GLO1, GNG13, H4C4, IGFLR1, KEL, LPIN3, MAS1, MATN3, MED13L, MINDY1, MTAP, MTF2, MTFP1, NCAPG2, NECTIN4, NOP53, NR0B1, PPID, PRPF40A, PWP2, RAP1A, RGL1, SFMBT1, SLC25A5, SLC6A6, SMIM3, STOML1, TBCA, TIMM21, TLR10, TPK1, UPP1, WDR36, WNT9B, XK

Column: 1476-4598-12-70-S6.xlsx-c2_all_v3_1_symbols_7ARACNE_FAe-Unnamed_808
Genes (50): AKR1B15, ANOS1, ARHGAP44, ATXN7L2, AURKA, BATF, BCL11A, BIRC3, BRI3BP, CISD1, COA1, CRIP1, CTPS1, DAB2IP, DHX16, DONSON, DRG1, EBF3, ENTREP1, FKBP5, GNAL, GPR62, HPX, KRT18, MAVS, MCM4, MT1H, NCK1, NEK7, NOCT, NUDT15, OXCT2, PICALM, PLP2, PRELID1, PRRT3, RAB9A, REEP1, RFX3, SCRN2, SEH1L, SNX2, SPATA13, TMEM145, TMEM171, TNNC2, TUBB2A, UNC13B, YWHAB, ZMYND12

Column: 1476-4598-12-70-S6.xlsx-c2_all_v3_1_symbols_7ARACNE_FAe-Unnamed_809
Genes (50): ANPEP, BAG5, BMP6, CCDC50, CCL13, CDC45, COPS9, CREBBP, CXCR4, DEPDC1B, DICER1, DLGAP4, DNAH11, DRAP1, DUOX1, ENOX2, GATM, IRGC, KIF18A, METAP1, METTL1, NANOS1, NDUFA2, NRROS, PDHB, PIP4P2, PITPNB, PKN3, PLEKHS1, PPAN, PPAT, PPIE, PPP6C, PTHLH, SDCBP, SETBP1, TAF4B, TASOR, TBL1X, TMEM9, TRNP1, TXLNA, UQCRC2, USP12, VPS54, WDR62, XRCC5, ZFP3, ZMYND8, ZNF200

Column: 1476-4598-12-70-S6.xlsx-c2_all_v3_1_symbols_7ARACNE_FAe-Unnamed_810
Genes (50): ABTB3, AGPAT2, AMDHD2, AP1AR, ARL13B, BET1, C5, CANX, CDHR5, CDK11B, CYB561D2, CYB5R3, DAAM2, DCC, DENR, DPM1, DSG3, DTL, FAM120AOS, FAM167A, FZD5, GAL3ST1, GCH1, GPSM1, GRK6, HES6, HS1BP3, IBTK, IFNAR1, IKZF5, IL1RN, LAMC3, LPGAT1, MC1R, MINDY2, NPDC1, PAPSS1, PCDH8, PCSK2, RANGRF, RBFOX2, RECK, SBNO1, SNRNP70, ST8SIA4, TPD52L1, TRIM8, ZIC4, ZNF221, ZNF43

Column: 1476-4598-12-70-S6.xlsx-c2_all_v3_1_symbols_7ARACNE_FAe-Unnamed_811
Genes (50): ARHGDIG, ATP5MF, C2orf15, CA3, CACNA1C, CAPZA1, CAST, CBLC, CEP70, CNN1, COL24A1, COTL1, DLX1, DNAJC28, EDEM1, EEIG2, EVI2A, GAK, GHRL, ITPR3, KCTD17, KIFAP3, KLHL5, LDAH, MAP3K14, MCL1, MGME1, MINDY4, NDUFB3, NECAP1, OR5H6, ORC4, PAFAH1B1, PANX1, PDIA4, POU3F4, RBBP8NL, REEP1, RIDA, RMI1, RSRP1, SCAMP2, SETBP1, SH2D4A, SLC30A1, SLC38A9, SMAD3, SMOX, TBC1D15, TRIM58

Column: 1476-4598-12-70-S6.xlsx-c2_all_v3_1_symbols_7ARACNE_FAe-Unnamed_812
Genes (51): ACVR1C, ANKIB1, ARHGEF12, BLOC1S3, CAMKK2, CAPZA2, CDO1, COL9A1, CSPP1, DKK2, ENSA, FAM110A, FASTKD2, GABPB2, GAGE4, GAS7, GFPT1, GLRX, HIPK1, HSD17B10, ID3, IRAK1, JMJD6, LPCAT3, MEA1, MKRN3, MLANA, NOP16, NSD2, OR5H2, PIK3R5, PLEKHN1, PODXL, PSMC6, RDH13, RNF128, RREB1, SCML2, SLC14A1, SORT1, TECTA, TMEM125, TRIM37, UAP1, UBR1, UNC119, UNC5C, VEZF1, WDHD1, ZEB2, ZNF273

Column: 1476-4598-12-70-S6.xlsx-c2_all_v3_1_symbols_7ARACNE_FAe-Unnamed_813
Genes (47): ARK2N, ATG13, ATP6V1E1, ATP6V1H, AXL, BFAR, BTBD19, CASP1, CRX, CTNND2, DYNLRB2, EPHA8, FBP1, FBXL14, GSTM4, H2AC18, HMOX2, HNRNPL, HS6ST1, LPCAT2, LUM, MAPK8IP2, MTMR12, NCAPD3, NOP14, NUP37, OR4K5, PAXIP1, PISD, PITPNB, SCD, SH3KBP1, SLC35B4, SLC35F6, TCF12, TCF3, TDP2, TMEM38B, TMEM63A, TNFRSF18, TNFRSF9, UNC79, USP6, WAPL, WASHC5, ZFX, ZNF551

Column: 1476-4598-12-70-S6.xlsx-c2_all_v3_1_symbols_7ARACNE_FAe-Unnamed_814
Genes (50): ADGRG1, ARL6IP6, ATP6V0E1, AVEN, CASP2, CHST1, CLCA1, COQ8A, COX15, DOK4, EBF3, EOLA1, EPB41L3, FEN1, FRAT2, GAL3ST1, GPATCH2, HACL1, HAX1, HES6, KCNA7, LRR1, MATR3, MED13L, MYO10, NBPF1, NBPF10, NEK1, NUBP1, OR51G1, PHGDH, PPP1R15A, PPP1R3B, RIPOR2, RPSA, S100A9, SCD5, SENP1, SHMT2, SLCO4A1, SOCS1, ST8SIA3, TCIRG1, TLR6, TNRC6A, TRAIP, UCHL5, WDR77, ZNF277, ZSWIM9

Column: 1476-4598-12-70-S6.xlsx-c2_all_v3_1_symbols_7ARACNE_FAe-Unnamed_815
Genes (48): ABCC6, ANKRD33, APOM, ATP6V1D, C15orf61, CBX1, CCPG1, CD276, CYB5B, CYTIP, DCXR, DPH3, DTYMK, ENG, EPHA1, FOXP2, GALNT8, GAS7, GNMT, IMPA2, JUN, LMBR1L, MAB21L1, MACROH2A1, MBOAT2, MT1G, NOC3L, NTN4, OR51B4, PCGF6, PGAM5, PITPNM2, PRELP, RELCH, RILP, RLF, RNF144A, SAC3D1, SGMS1, SIX4, SMAD2, SMNDC1, SSMEM1, SYNCRIP, TET1, TRPV2, TUBGCP3, ZNF114

Column: 1476-4598-12-70-S6.xlsx-c2_all_v3_1_symbols_7ARACNE_FAe-Unnamed_816
Genes (49): ABCD3, ACAD9, ARHGEF26, AVPR2, BDH1, C18orf54, CASP4, CCDC12, CCT3, CHD4, COL4A6, CRLF3, EIF2B1, FAM89A, FANCL, FBXO48, FGD4, GMPS, GUCY2D, ITPRID2, LSM10, METTL1, MIGA2, MOGS, MTIF2, MYO19, OR51B2, P2RX5, PMEPA1, PRNP, PRODH, PRSS23, PSPH, RANBP1, RPL37A, SELPLG, SSBP1, SURF4, SYNGR4, TGFB1, TJP2, TSNAX, TWSG1, TYMP, UQCRC1, VAV1, YTHDC1, ZBTB34, ZCCHC2

Column: 1476-4598-12-70-S6.xlsx-c2_all_v3_1_symbols_7ARACNE_FAe-Unnamed_817
Genes (49): ADAMTS2, APAF1, ARL17A, BDH1, CASP8, COL4A6, EDN3, EGLN3, ELOVL3, EMP3, ENTPD4, EPB41L1, ERO1A, FAM20C, G3BP2, H2AJ, HDAC1, INAVA, KASH5, KIF9, LARGE2, MBD2, MECP2, MEOX1, MTMR1, MTMR6, NEB, NEK7, NFKB1, NKX6-1, NMT2, NUDCD3, OR52N1, PGM3, PHLPP1, PHTF2, PPP4C, RAD18, RHNO1, SDC2, SLC6A9, SMC2, STAM2, SULT4A1, ULK2, VAMP4, ZFPM2, ZNF506, ZNF552

Column: 1476-4598-12-70-S6.xlsx-c2_all_v3_1_symbols_7ARACNE_FAe-Unnamed_818
Genes (49): ADRA2A, AQP11, ASAP1, CCL19, CCNA1, CD3E, CHD1L, CITED2, CYCS, DCXR, DENND5A, EDEM1, EEA1, EFCAB11, FHOD3, GPR146, HUWE1, IFRD1, IL11RA, IL17RD, IL4I1, IL5RA, KCNE1, KCNS1, KRT4, LHX2, MARCHF6, MSH6, MSI1, MSX2, OR4F5, PABPC4, PFN4, PPIF, RAB27A, RCN3, SALL3, SERPINB5, SKP2, SNX30, STX1A, SUV39H1, TH, TMED1, TOPBP1, TP53AIP1, TSPY2, UPK1A, UPK3A

Column: 1476-4598-12-70-S6.xlsx-c2_all_v3_1_symbols_7ARACNE_FAe-Unnamed_819
Genes (49): ABHD3, BBS9, BTRC, CEP295, CLPB, COPB1, COX11, CXCR5, CYRIB, DSN1, EIF2S2, FOXRED2, FSTL4, FZD1, GAR1, GLIS1, GMPS, GPR82, GTF3A, GYPC, HTATSF1, ID2, IK, ITGA4, KLK2, MAFB, MAPDA, MBNL1, MYOD1, NFATC2, NLRC5, NME1, NR5A1, NRP1, NUP107, OR2A4, PDGFRB, RAB11A, SCT, SERPINB13, SRSF11, STMN1, STOML1, TAF12, TMEM179B, TRPC1, TUBB2A, UFD1, ULBP2

Column: 1476-4598-12-70-S6.xlsx-c2_all_v3_1_symbols_7ARACNE_FAe-Unnamed_820
Genes (48): ADGRF1, ARL2BP, CASP9, CD63, CILK1, CLDN18, CLNS1A, EIF3M, ENO1, FIGNL1, GAGE5, GAL3ST1, GP2, GREB1L, HLA-DMB, IGF1R, ISYNA1, ITGB3BP, KCNK13, KCNK2, KIF4A, KLF5, LEMD3, LETMD1, LRATD2, LSM14A, LYRM7, MANEAL, MINDY2, MLF1, NEFL, NRAS, OR4K1, PDCD2, PROS1, PSTPIP1, RAD18, RANBP1, SDF2, SEMA5B, SLC5A6, SPATC1, STOM, TCF7L2, TSPO, VMP1, ZNF358, ZNF407

Column: 1476-4598-12-70-S6.xlsx-c2_all_v3_1_symbols_7ARACNE_FAe-Unnamed_821
Genes (48): ADAM19, AGFG1, ANPEP, AP2B1, BANK1, CALCA, CDH8, CFAP298, CHUK, CTSL, DDX28, DDX39B, EHD4, ERP29, GDE1, GDI2, GTF2IRD2, H2BC12, HSF4, HSPA14, IGF1R, IGFBP7, INA, LHFPL2, LPIN2, LSM14B, MATK, MSH2, MTMR4, NFRKB, OPLAH, OTOP1, PIMREG, PRDM14, PRELID3B, PTGR3, RABGAP1, RACK1, RNF135, RPA1, RXRA, SCD5, SMURF1, TFDP1, TMEM163, TMEM63C, TOMM20, WBP2

Column: 1476-4598-12-70-S6.xlsx-c2_all_v3_1_symbols_7ARACNE_FAe-Unnamed_822
Genes (49): ALG8, ANKRD29, CACNG6, CALCB, CASP10, CDC42EP4, CRELD1, CRIPT, DRC12, DRC8, ETFA, HBS1L, HHATL, ID2, IDNK, IFIH1, INF2, JUN, KCNJ2, KCNN1, LACTB, LHFPL6, LLPH, LPXN, LYPD1, MDFIC, MMS22L, NFIL3, OGT, PAPOLA, PMM1, PPIB, PRG2, PRKAB1, RAB31, RBM7, SLC16A6, SUSD1, TERF2, TMCC3, TMEM151A, TOMM40, TUBA4B, TUFM, WDR43, WNT5A, ZKSCAN3, ZMYM3, ZNF12

Column: 1476-4598-12-70-S6.xlsx-c2_all_v3_1_symbols_7ARACNE_FAe-Unnamed_823
Genes (49): ACTR5, AFF1, AKT1S1, ATP6V1G2, BDKRB2, BECN1, CABYR, CBS, CCL2, CLDN22, CLNS1A, COASY, DENND4A, ENPP4, EPHA3, FEZF2, FYN, FZD3, GHR, GMPPB, GNPAT, GON4L, GPC3, GSTM1, HTR1A, KATNA1, KLHL12, MEX3D, NBEAL1, NET1, NHERF1, OPA1, OSBPL1A, OSBPL8, OSR1, PCGF6, PLXNB2, RAB2A, RB1CC1, RCE1, RFC4, RIF1, SCARB1, SLC39A10, TFAP2A, TMCC2, TSPAN6, UBE3B, ZDHHC3

Column: 1476-4598-12-70-S6.xlsx-c2_all_v3_1_symbols_7ARACNE_FAe-Unnamed_824
Genes (49): ABCB8, ADM2, ANP32A, ATG7, C6orf120, CAPG, CARD11, CATSPER2, CDR2, CENPA, CNIH1, CPXM1, CYBB, DSC3, EML2, ERGIC2, HOXB1, HRAS, ICAM4, ICOS, ITGB7, KLHDC7B, LILRA2, MRPS18B, MTDH, NDUFA5, OAS3, OSR2, PIK3R4, PINK1, PLEK, PLPP3, POLR2F, PRIM1, PSMB1, PSMB7, RIN1, RNF26, SCNN1A, SESN1, SLC44A1, TOP1MT, TPMT, UCHL5, VPS33A, VWA8, WEE1, ZNF467, ZSCAN1

Column: 1476-4598-12-70-S6.xlsx-c2_all_v3_1_symbols_7ARACNE_FAe-Unnamed_825
Genes (49): AFAP1L2, AGO2, AMOTL2, ARFGEF1, B4GALT6, BYSL, C2orf68, CALM1, CCDC148, CCNB1, CLEC12A, CSE1L, CTDSPL2, CXCL3, DCTN5, DDI2, EEF2K, ENC1, EXOSC2, KANK1, KCNA3, KIR3DL3, KLF10, LDLRAP1, NGFR, NUFIP1, OR6N2, PDCD2, PRDM8, PTP4A1, RIF1, RPL31, SARAF, SCRG1, SINHCAF, SLC26A5, SMN1, STK38, SYK, TBC1D1, TSPAN8, TSR3, UBD, UCHL5, UQCR10, VHL, WASF1, WDHD1, WFDC3

Column: 1476-4598-12-70-S6.xlsx-c2_all_v3_1_symbols_7ARACNE_FAe-Unnamed_826
Genes (49): AHDC1, ATP6V0D1, ATP6V1C1, BRME1, BSCL2, C17orf75, C19orf53, CCNYL1, CDK12, COG3, CUL3, EXD1, FIGNL1, FUCA2, GIPC2, GLS, GPM6B, H3C13, KIF23, KIF3C, KIR2DL3, MAPRE1, NUP62, OAT, OR1I1, PHF20, PIR, PLET1, PSMA5, R3HCC1, RAB14, RBPMS, RFC3, RMI1, RNF103, SACK1D, SLC9A9, TFE3, TIMCC, TMEM203, TRPV2, TUBA1B, UBE2I, USP8, VTN, WDR35, WNT10A, ZBTB6, ZSCAN30

Column: 1476-4598-12-70-S6.xlsx-c2_all_v3_1_symbols_7ARACNE_FAe-Unnamed_827
Genes (49): AMACR, ARL4C, AZI2, C3orf38, CALM2, CENPW, CEP57L1, CFAP68, CLCN5, CMPK1, COL26A1, CUL2, DFFB, ELOA2, FANCL, FOS, FOXD1, FRZB, GNL1, GPR139, H4C13, HEMK2, HOXD1, HTR6, IGF2BP3, JPT1, KIF13B, KIR2DL1, KPNA2, METTL5, NDRG2, NDUFB6, NSF, OR4F29, PDCD7, POLQ, PRDX2, RABEP1, RPL14, RPL27A, S100A10, SCUBE1, STING1, THEMIS2, TNFRSF18, VCPKMT, WNT7B, YWHAH, ZNF749

Column: 1476-4598-12-70-S6.xlsx-c2_all_v3_1_symbols_7ARACNE_FAe-Unnamed_828
Genes (49): ARHGAP29, ARHGEF16, ATP1B3, BNIP3L, C11orf58, CALM3, CCT4, CFAP53, CSAD, CUL1, DEPDC1B, DOK6, ERG, FAAH, FAM184A, FAM3A, FSCN1, HES5, HNRNPR, HOXA10, HOXC13, HSD17B10, HSPB1, INPP4A, KIF3C, KIR2DS4, LRRC49, MCOLN3, MDH1, NDRG1, NDUFS3, NUDT12, POGZ, PRELID3A, PRSS35, RBM14, RBPJ, RIMOC1, RPS24, RPS27A, SEZ6L2, SGPP1, STK39, TEX9, TMEM167A, TNFSF13B, UCN, VTCN1, YBX3

Column: 1476-4598-12-70-S6.xlsx-c2_all_v3_1_symbols_7ARACNE_FAe-Unnamed_829
Genes (48): ABTB2, ATXN1, AVPR1A, CBR3, CLTC, CNOT8, COL4A2, CSGALNACT1, CSGALNACT2, CYP4B1, DDX54, ESF1, FDFT1, FGFR1OP2, FNBP1, GRB10, HIRA, HSPB2, IFT27, IL16, KIF2B, LARP4, LNPK, LRRC37A3, LRRC42, MAP2K2, METAP1, MRM2, MUCL1, NCR1, NRDC, PLD6, POLD4, QNG1, RARRES2, RGCC, ROR1, SKIC8, SLC31A2, SPTLC2, SQOR, STT3A, TARS1, TAS1R2, TCF4, TXNIP, TYMS, ZNF644

Column: 1476-4598-12-70-S6.xlsx-c2_all_v3_1_symbols_7ARACNE_FAe-Unnamed_830
Genes (48): AJUBA, ARHGAP1, ASAH1, BRSK1, BYSL, C1QL4, CC2D2B, CENPM, DCLRE1B, DLX5, DUSP15, FAS, FECH, GCH1, GPR101, GSTO1, GTPBP4, H1-2, HIC1, HSPB6, IRF6, KNDC1, KTI12, MARK3, MRPL18, MT1E, NDUFC1, OSTF1, PHTF1, PITPNA, POMGNT2, PPIG, PRCP, PRELID1, PSPC1, PTP4A2, PTPRA, RILPL2, SLC2A1, SMARCC1, SYNE2, TAS1R1, TBC1D2, TMTC3, TRIM63, UBE2D1, UBE2Z, UHMK1

Column: 1476-4598-12-70-S6.xlsx-c2_all_v3_1_symbols_7ARACNE_FAe-Unnamed_831
Genes (49): AFF1, ARMCX1, ATP8B1, AURKA, BAG4, BARX1, BZW2, CHEK2, CTNS, CUL9, EEF2, GBA1, HNRNPA1L2, IFITM1, IFRD1, KCNMB2, KRT4, MFAP2, MLXIPL, MRPL57, NCBP2, OAF, OCM2, OR5AC2, PDE10A, PIGK, PLIN2, PPARD, PRKCE, PXYLP1, RBP7, RGS2, RNF187, SLC25A45, SLC44A1, SPHK2, SPSB2, STX12, TAB3, TMC7, TNPO1, TP53I13, TUBB3, TXNIP, UBAP2L, UCHL5, ZNF628, ZNFX1, ZWINT

Column: 1476-4598-12-70-S6.xlsx-c2_all_v3_1_symbols_7ARACNE_FAe-Unnamed_832
Genes (48): ACOX3, ARG2, AURKC, BHLHE23, CCZ1, CD9, COX20, DCLRE1B, DDX21, DTD1, DVL1, EVPL, EXO1, FANCC, FIGLA, FKTN, HOXB13, HSPBP1, IFT88, IKBKE, ITGAV, JAZF1, KRT12, LIMCH1, MAN2A1, MELTF, MPRIP, OR4F17, PDK3, PMP22, RAE1, RANBP1, RET, RNF152, SAT2, SERBP1, SF3B6, SLC27A2, STK39, TMEM106C, TMSB10, TSPAN5, UBE2Q2, ULK2, WDR36, ZNF398, ZNF598, ZNF704

Column: 1476-4598-12-70-S6.xlsx-c2_all_v3_1_symbols_7ARACNE_FAe-Unnamed_833
Genes (47): ADGRG1, C1QBP, CA3, CCND1, DSE, DVL3, FADS2, FLRT2, GPR68, HAUS6, HOOK3, IARS2, IFT54, IL7, KIF11, KRT5, KSR1, LAMP2, LDHA, LEF1, LIPC, LTBR, LYPD5, MCM8, MRM2, NDNF, ORAI1, PARG, PNRC2, PRKCH, PRPS2, RAB19, RBM26, RGS13, RPL18, RPS27A, SERPINB3, SIX6, SLC16A6, SNRPD3, SNUPN, SNW1, TFCP2L1, TNC, WDR38, ZIK1, ZNRD2

Column: 1476-4598-12-70-S6.xlsx-c2_all_v3_1_symbols_7ARACNE_FAe-Unnamed_834
Genes (47): CACNA1B, CALR, CAVIN3, CCNJ, CDCA5, CEBPB, CRYL1, DHCR24, DNAAF3, FBXO21, GAPVD1, GAS2L3, GFM1, GGCX, GRPEL1, HSPA1A, ID2, IGSF9, IL17RA, IL1RAPL1, LEFTY1, LNPEP, LYN, MIER2, NASP, NUMB, OAZ1, OR4K15, ORC4, PARD6G, PIK3R3, PKIA, PRPF31, PTGES3, PTPRM, RBBP4, RNF19B, S100A4, SLC25A11, STAP2, SULF1, THBD, TRAPPC6B, TSGA10, XPO4, ZSCAN21, ZXDC

Column: 1476-4598-12-70-S6.xlsx-c2_all_v3_1_symbols_7ARACNE_FAe-Unnamed_835
Genes (47): ACSS1, ACTB, ADARB2, AJUBA, ARF4, AVPR1A, B4GALT3, DDX17, FAM131B, FAXDC2, FZR1, GPSM3, GRIA2, HAUS2, IFRD2, IKBKG, ITPR2, KIF14, KLF5, LRRC41, MBD3, MRPL57, MTPAP, OR8J3, P2RY6, PCDHB13, PDCD1, PLEKHG6, PLEKHM3, POU3F2, PRKACG, PRSS57, RAB31, RALB, RNF215, RPS13, RPS6KA5, RUVBL1, SCN3A, SMAD1, SORT1, TARBP1, TCF7L2, TM6SF1, TNNC2, TRIM67, UTP14C

Column: 1476-4598-12-70-S6.xlsx-c2_all_v3_1_symbols_7ARACNE_FAe-Unnamed_836
Genes (46): ANKS6, APAF1, ASPHD2, ATXN7L3B, BGLAP, CABLES2, CCN1, CD38, CD58, CES1, CKAP4, CMTM2, DHX9, DNAJC19, FEM1A, FYN, HSP90AB1, IFITM1, IMPA1, KIF20A, LMNB2, MACROH2A1, MCM9, MYO5A, NDUFB10, NEGR1, NIF3L1, OBI1, OR51G2, OSBPL10, PLPPR3, PRRC2C, PTPN5, PTPRU, RAB8B, RBMX, RHOU, SLIT1, SMARCA1, SMARCAD1, SNRPD1, STEAP3, SUFU, TCTN2, UBE2T, ZNF706

Column: 1476-4598-12-70-S6.xlsx-c2_all_v3_1_symbols_7ARACNE_FAe-Unnamed_837
Genes (47): ACCS, ACOT13, ACSBG2, ATF4, CHMP2B, CLSPN, CRAT, CXCL16, ECM1, ELAC1, FGF18, GDPD3, GPR19, GRK6, GRWD1, H2BC21, H3C8, HAS2, HYCC2, IL1B, ILRUN, KRT27, LNPK, MYO9B, NID2, NMT1, OR51E2, PAX3, PES1, PIAS1, PILRA, PSMC6, PTX3, R3HDM4, RASIP1, RBMX, RIMS1, SACM1L, SCAMP1, SDF2, SMARCE1, SMURF2, STEAP1, SUSD2, TACSTD2, TGS1, TICRR

Column: 1476-4598-12-70-S6.xlsx-c2_all_v3_1_symbols_7ARACNE_FAe-Unnamed_838
Genes (47): ALG6, ALOXE3, AQP7, ARHGEF10, ARNT, C18orf54, CBARP, CELSR1, CRTC2, CYB561, CYP2A6, DROSHA, EIF2S3, EPG5, ERGIC1, FBL, GEMIN4, HAX1, HHIP, HILPDA, HSPH1, KIAA0586, LRATD1, LSM5, MBD3L1, MRPS35, NFAT5, NNT, NUDT5, OASL, OR4P4, PLEK2, PPP2R5A, PRR23E, RAB43, RBMX, RBP1, RNGTT, SPRY4, SRSF3, TBXAS1, TDG, TP53I11, TUBB, TUT7, UBALD2, UGGT2

Column: 1476-4598-12-70-S6.xlsx-c2_all_v3_1_symbols_7ARACNE_FAe-Unnamed_839
Genes (46): ARL11, BFSP2, C1orf53, C6orf141, CDC45, CHMP4C, CNOT9, CRTAP, CUBN, CYCS, DDB2, EIF6, ESF1, FLI1, GJC2, GRIA2, HS1BP3, IQGAP1, IRF5, ITGA5, KCNA6, KHDC4, MPL, MTHFD2L, NAE1, NANOS1, OR4C15, OR7D2, PATZ1, PLA2G3, PLPP6, PML, POU4F2, PXMP2, RAB37, RAD21, RALYL, ROCK2, ROR1, SAP30, SEC24A, SLC16A9, SLC25A14, SLC46A3, SOCS1, XPO1

Column: 1476-4598-12-70-S6.xlsx-c2_all_v3_1_symbols_7ARACNE_FAe-Unnamed_840
Genes (47): ABHD17A, ADAM12, ADAMTS7, AHCY, AKAP13, AMD1, ATP5F1B, BLNK, BTC, BTK, CCNJL, CDK17, CYP1B1, DDX39A, DYNLL1, EIF4G2, FUBP1, GSS, HAND1, HDIP1, HOXA2, HOXB8, IFIT3, KLHDC9, LIX1, MAGEF1, NAV2, NEBL, NFYB, NRXN3, OR4A5, PAXBP1, PER1, PHF12, PPP1R8, RBBP5, RIN2, SDC2, SEPHS1, SH2D5, TANK, TMEM184B, TXNDC15, U2AF2, UTP14A, ZHX2, ZNF587

Column: 1476-4598-12-70-S6.xlsx-c2_all_v3_1_symbols_7ARACNE_FAe-Unnamed_841
Genes (47): ABLIM3, B3GNT6, BEND3, CCDC17, CGGBP1, CNTNAP3, COL8A2, CSAD, DBF4, DIRAS1, ERCC6L, FZD5, GAD1, GAD2, GGT6, GORAB, GXYLT1, HAT1, HDAC6, IRS2, ISG20L2, ITIH5, KDM5B, KLHDC9, MFHAS1, MFSD11, MLLT3, MRPL41, MRPS7, NUP188, OR4A16, OTX1, PHACTR3, PLS3, PLXND1, POT1, PRPF4, RAB28, RBM11, RBP7, RPL9, RRAGA, SLC27A2, TLCD1, TNFAIP6, VASN, ZNF844

Column: 1476-4598-12-70-S6.xlsx-c2_all_v3_1_symbols_7ARACNE_FAe-Unnamed_842
Genes (47): ALG10B, ANK2, ARL8A, ARPP19, ASAH1, ATP2A2, ATP6V1D, CAP2, CAPNS1, CBL, CKAP4, CLP1, CNOT8, DCLK2, DNAH7, ELOA, EPHX1, GTF2IRD1, HLA-G, IGF2BP3, IKZF2, KDM4A, KDM6B, KTN1, MACIR, NID1, OR4A15, PAPOLA, PBX2, PDE1A, PDGFRA, POLR3H, RAD23B, RAX2, RETSAT, RHBDD3, RMI2, SDC3, SLAIN1, SLC15A4, SLC39A1, SYNE2, TIPIN, TMEM143, UBE2C, WNK2, ZNF136

Column: 1476-4598-12-70-S6.xlsx-c2_all_v3_1_symbols_7ARACNE_FAe-Unnamed_843
Genes (47): ADSS1, ARHGAP19, AUH, C18orf21, CASP14, CCN2, COX11, DDX6, ECHS1, ECT2, EDRF1, EIF4G3, FOXO6, GCDH, GRIK2, GRK3, GRPEL2, HLA-A, KRT4, LDLRAP1, LRCH2, MFSD12, MISP, MS4A8, NLE1, NTN1, NUCB2, NUDT22, OR10W1, OXCT1, PAMR1, PGK1, PYCR2, RANBP6, RPS14, RXYLT1, SHC1, SIM2, SLIT2, SNRPF, SV2B, TPRA1, TYMP, U2SURP, UBA3, VTCN1, ZDHHC9

Column: 1476-4598-12-70-S6.xlsx-c2_all_v3_1_symbols_7ARACNE_FAe-Unnamed_844
Genes (46): ANKRD37, ASAP2, ATP11A, C9orf85, CBLB, CCSAP, CES1, CHST7, CITED1, CLCN4, CYP4F3, DHX57, DLG3, DPYSL5, DYRK2, EEF1AKMT2, ELAC1, GPLD1, GRIN2C, HDHD2, HOPX, HOXB1, LAMA3, ME2, MRPS22, MRPS26, MUC16, NFIA, NIFK, OR2AE1, PDGFRA, PKIB, POLR2B, RBBP7, RINT1, SFSWAP, SP2, SUPT20H, TACSTD2, TMEM59L, TPRG1L, TUBB2A, TUBB2B, TULP3, UBE2E1, ZFR2

Column: 1476-4598-12-70-S6.xlsx-c2_all_v3_1_symbols_7ARACNE_FAe-Unnamed_845
Genes (47): ADAM15, ASAP3, ATAD1, CA10, CALU, CASK, CD58, CDC23, CYP4F12, CYTH4, DBH, FBXL7, FMN2, GALNT7, GPR50, GRIN2D, GRTP1, HP1BP3, HTATSF1, IGF2R, IL17RB, IL1RAP, IRX3, JARID2, MOBP, NDUFA5, NENF, NFYB, OR4F16, PHYKPL, PPM1A, PRDX5, PRR22, PTPA, RETREG3, RNF138, RNF41, SEMA6D, SEPTIN11, SRFBP1, SYTL1, TNFSF11, TPO, UBXN2A, VIM, ZNF691, ZNF816

Column: 1476-4598-12-70-S6.xlsx-c2_all_v3_1_symbols_7ARACNE_FAe-Unnamed_846
Genes (43): ARCN1, CAMK4, CDH2, CDK5R2, CENPF, CNTRL, CTSF, DCAF5, DNAJB1, FAABTP, FAF1, FAM181B, FJX1, FRS3, GATB, GOLT1B, GRN, HDAC2, IGSF8, KRT18, LBR, LRRN1, MAGI2, MAP1LC3B, MAPK14, MYOZ2, NAA50, NXN, PADI2, PARM1, PPCS, PTGER4, PYCR3, RAB38, RIIAD1, RSPRY1, SH2D3A, SLC4A4, SREBF2, SSBP1, TMC8, UBE2T, UTP20

Column: 1476-4598-12-70-S6.xlsx-c2_all_v3_1_symbols_7ARACNE_FAe-Unnamed_847
Genes (45): ACAP2, ACD, ASPA, BAG4, BRCA2, CAMK1, CD160, CFAP100, COLQ, CPSF4, DNAJA2, ERCC6, FTO, GLUL, GPALPP1, HJURP, HMGN5, HOXA6, HOXD9, KRT8, MDM4, MREG, NDUFS8, OR10H4, OR6N2, PAK1, PLXNC1, POM121, POPDC3, PRDX1, PRKCH, PSMB4, RIOK3, RIPK1, SEMA6B, SFRP2, SIL1, SLC39A14, SLC7A11, SMC2, SYF2, TMEM88, UPF3B, URI1, VPS35
